Gene lists read by software from the paper's tables and supplementary files (Rummagene). Names were converted to human gene symbols, whatever the organism studied; row order is not kept.

Genes (19): TRIM38, TRIM31, TRIM67, TRAF5, FBXW5, TRIM26, TRAF6, TRIM72, SYVN1, RNF13, TRAF3, MKRN1, SH3RF2, TRIM37, TRIM28, FBXW7, TRIM16, RNF5, TRIM59
Column: main.nxml-Table_2-Name

Genes (15): USP19, USP7, USP22, TNFAIP3, USP10, USP13, USP20, OTUD3, USP4, USP14, OTUB1, CYLD, USP18, USP15, USP11
Column: main.nxml-Table_3-Name

Genes (6): USP1, NLRP3, FBXW5, USP7, GGPS1, PSMD14
Column: main.nxml-Table_5-Target_molecular

Paper: PMC12069246
